Paper: PMC12663156
Source: Rummagene, which extracts columns of genes from supplementary tables. Genes are given as human symbols even where the study used another organism, and not in the table's order.

Column: 41467_2025_65429_MOESM1_ESM.pdf-56-Protein
Genes (10): CD14, OCLN, TREM1, LY6G6C, TJP1, TLR4, CDH1, TNFAIP3, LBP, SOCS3

Column: 41467_2025_65429_MOESM1_ESM.pdf-58-Biomarkers
Genes (17): TJP1, FABP2, TLR4, LY6G6C, HP, CDH1, CRP, CD14, SERPINA1, AOC1, TNFAIP3, SAA1, OCLN, SOCS3, SAA4, LBP, TREM1

Column: 41467_2025_65429_MOESM1_ESM.pdf-99-Protein
Genes (13): IL33R, IGLL1, DEFA3, CDON, COL1A1, IGF1, FTL, COL10A1, HAMP, IGFBP3, IGF2, IL1RN, CA6

Column: 41467_2025_65429_MOESM1_ESM.pdf-100-lower_CL
Genes (5): IL1RN, PRSS2, LCN2, PLA2G2A, PADI1

Column: 41467_2025_65429_MOESM1_ESM.pdf-101-Protein
Genes (7): COL1A1, COL10A1, CA6, CDON, HAMP, FTL, DEFA3

Column: 41467_2025_65429_MOESM1_ESM.pdf-102-Protein
Genes (9): IGF2, IL33R, IL1RN, IGLL1, IGFBP3, LCN2, PADI1, HAMP, IGF1

Column: 41467_2025_65429_MOESM1_ESM.pdf-104-Biomarker
Genes (26): TJP1, GOLM2, SMS, ICOSLG, AOC1, NRBP1, TRAF4, C1QL3, ADH5, LY6G6C, DCTN6, HP, SELPLG, OCLN, ATXN10, TREM1, CD247, CLEC6A, LBP, DNAJB2, TLR4, CD7, TNFAIP3, KCNG4, S100A16, SIRPB1

Column: 41467_2025_65429_MOESM1_ESM.pdf-113-Unnamed_1
Genes (9): LILRA5, SMS, KCNG4, SELPLG, ICOSLG, S100A16, NRBP1, TRAF4, SIRPB1

Column: 41467_2025_65429_MOESM3_ESM.pdf-5-CA6
Genes (16): COL1A1, PADI1, DEFA3, IGF1, FTL, IL1RN, PRSS2, LCN2, HAMP, IGLL1, PLA2G2A, IL33R, CDON, IGFBP3, COL10A1, IGF2

Column: 41467_2025_65429_MOESM3_ESM.pdf-6-CA6_1
Genes (13): IGF2, DEFA3, HAMP, IGLL1, IL33R, PADI1, IGF1, CA6, COL10A1, CDON, COL1A1, PRSS2, IGFBP3

Column: 41467_2025_65429_MOESM3_ESM.pdf-8-PLASMA_LPS
Genes (17): S100A16, ATXN10, DNAJB2, ICOSLG, CLEC6A, ADH5, DCTN6, CD247, SIRPB1, TRAF4, KCNG4, GOLM2, CD7, NRBP1, SMS, C1QL3, SELPLG
